Paper: PMC9510610
Source: Rummagene, which extracts columns of genes from supplementary tables. Genes are given as human symbols even where the study used another organism, and not in the table's order.

Column: fneur-13-909142.nxml--Unnamed_0; Table_8.xlsx-up_down-mRNA
Caption: part of our research, we examined the correlation that exists between AD-miRNA and AD-mRNA (**Table 5**)  Thirty-six overlapping AD-mRNAsABCG1IFI44LIFIT3HRKPBX2LY6ECLEC12APMP22MALCAMKK2CTSDMGRN1FHL3KLHDC8BSERPING1KCNJ2OAS3MMP9DACH1IFIT1TFF3CEACAM8FAM43ATMEM140MYBPGM5FOSBPTGS2NR4A2EPC1TAF15G0S2CCL3L3CEACAM6EYA3CTSZ
Genes (36): ABCG1, CAMKK2, CCL3L3, CEACAM6, CEACAM8, CLEC12A, CTSD, CTSZ, DACH1, EPC1, EYA3, FAM43A, FHL3, FOSB, G0S2, HRK, IFI44L, IFIT1, IFIT3, KCNJ2, KLHDC8B, LY6E, MAL, MGRN1, MMP9, MYB, NR4A2, OAS3, PBX2, PGM5, PMP22, PTGS2, SERPING1, TAF15, TFF3, TMEM140

Column: Table_8.xlsx-IF-miRNA-mRNA-source
Caption: results from TransmiR for the significant overlapping DE-miRNAs are shown in Figure 7 and **Supplementary Table S8**  Click here for additional data file
Genes (243): ABCG1, AGO2, AR, ASCL1, ATF1, ATF2, ATF3, BCL3, BCL6, BCOR, BHLHE40, BMAL1, BRCA1, BRD3, BRD4, BRPF3, CAMKK2, CBFB, CBX3, CCL3L3, CDK9, CEACAM6, CEACAM8, CEBPA, CEBPB, CHD2, CHD8, CLEC12A, CNOT3, CREB1, CREBBP, CTCF, CTCFL, CTNNB1, CTSD, CTSZ, CUX1, CXADR, DACH1, DNMT1, DNMT3A, E2F1, E2F4, E2F6, EBF1, EED, EGR1, EHMT2, ELF1, EOMES, EP300, EPC1, ERG, ESR1, ETS1, EYA3, FAM43A, FGFR1, FHL3, FLI1, FOS, FOSB, FOSL1, FOSL2, FOXA1, FOXA2, FOXO1, FUS, G0S2, GABPA, GATA1, GATA2, GATA3, GATA4, GRHL2, GTF2I, HAND2, HCFC1, HDAC1, HDAC3, HES5, HEY1, HIF1A, HIRA, HNF1A, HNF4A, HNF4G, HOXA4, HOXA6, HRK, HSF1, IFI44L, IFIT1, IFIT3, IRF1, ITGB3, JMJD1C, JUN, JUNB, JUND, KCNJ2, KDM2B, KDM4A, KDM4C, KDM5B, KDM6A, KLF1, KLF11, KLF2, KLF4, KLF5, KLHDC8B, KMT2A, KMT2D, LARP7, LEF1, LEO1, LIN28A, LMO2, LMTK3, LY6E, LYL1, MAF, MAL, MAX, MAZ, MBD3, MED1, MEF2B, MGRN1, MITF, MMP9, MTA3, MXI1, MYB, MYC, MYCN, MYOD1, NCOR1, NCOR2, NFE2, NFE2L2, NFIC, NFKB1, NFYA, NFYB, NFYC, NIPBL, NKX2-1, NKX3-1, NOTCH1, NR1H4, NR2F1, NR2F2, NR3C1, NR4A2, NRF1, OAS3, ONECUT1, PAF1, PAX5, PBX1, PBX2, PBX3, PGM5, PGR, PHF8, PMP22, PPARG, PRAME, PRDM14, PTGS2, PTPN1, RAD21, RARA, RBBP5, RBPJ, RELA, REST, RFX5, RUNX1, RUNX1T1, RUNX2, RUNX3, RXRA, SERPING1, SETD1A, SIN3A, SIX2, SIX5, SMAD1, SMC1A, SMC3, SNAI2, SOX9, SP1, SP2, SP4, SPI1, SREBF1, SRF, STAG1, STAT1, STAT3, STAT6, SUMO2, SUPT5H, SUV39H1, TAF1, TAF15, TAF7, TAL1, TBP, TCF12, TCF3, TCF4, TEAD1, TET2, TFAP2A, TFAP2C, TFAP4, TFF3, TGFB1, TMEM140, TP53, TP63, TP73, TRIM24, TRIM25, TRIM28, USF1, USF2, WDR5, WIZ, YY1, ZBTB7A, ZEB1, ZFP42, ZIC2, ZMYND8, ZNF143, ZNF263, ZNF644

Column: Table_6.xlsx-MF-geneID
Caption: of the enriched GO categories, including protein heterodimerization activity. The details are shown in **Supplementary Table S6**  Click here for additional data file
Genes (7): ABCG1, CTSD, KCNJ2, LY6E, MAL, NR4A2, PTGS2

Column: Table_9.xlsx-result_1-Term
Caption: LIN28A, WIZ, ZNF644, and HNF4A, could target up to four miRNAs (p < 0.05; **Supplementary Table S9**)  Click here for additional data file
Genes (202): AGO2, AR, ASCL1, ATF1, ATF2, ATF3, BCL3, BCL6, BCOR, BHLHE40, BMAL1, BRCA1, BRD3, BRD4, BRPF3, CBFB, CBX3, CDK9, CEBPA, CEBPB, CHD2, CHD8, CNOT3, CREB1, CREBBP, CTCF, CTCFL, CTNNB1, CUX1, DNMT1, DNMT3A, E2F1, E2F4, E2F6, EBF1, EED, EGR1, EHMT2, ELF1, EOMES, EP300, ERG, ESR1, ETS1, FGFR1, FLI1, FOS, FOSL1, FOSL2, FOXA1, FOXA2, FOXO1, FUS, GABPA, GATA1, GATA2, GATA3, GATA4, GRHL2, GTF2I, HAND2, HCFC1, HDAC1, HDAC3, HEY1, HIF1A, HIRA, HNF1A, HNF4A, HNF4G, HOXA4, HOXA6, HSF1, IRF1, JMJD1C, JUN, JUNB, JUND, KDM2B, KDM4A, KDM4C, KDM5B, KDM6A, KLF1, KLF11, KLF2, KLF4, KLF5, KMT2A, KMT2D, LARP7, LEF1, LEO1, LIN28A, LMO2, LMTK3, LYL1, MAF, MAX, MAZ, MBD3, MED1, MEF2B, MITF, MTA3, MXI1, MYB, MYC, MYCN, MYOD1, NCOR1, NCOR2, NFE2, NFE2L2, NFIC, NFKB1, NFYA, NFYB, NFYC, NIPBL, NKX2-1, NKX3-1, NOTCH1, NR1H4, NR2F1, NR2F2, NR3C1, NRF1, PAF1, PAX5, PBX1, PBX3, PGR, PHF8, PPARG, PRAME, PRDM14, RAD21, RARA, RBBP5, RBPJ, RELA, REST, RFX5, RUNX1, RUNX1T1, RUNX2, RUNX3, RXRA, SETD1A, SIN3A, SIX2, SIX5, SMAD1, SMC1A, SMC3, SNAI2, SOX9, SP1, SP2, SP4, SPI1, SREBF1, SRF, STAG1, STAT1, STAT3, STAT6, SUMO2, SUPT5H, TAF1, TAF7, TAL1, TBP, TCF12, TCF3, TCF4, TEAD1, TET2, TFAP2A, TFAP2C, TFAP4, TGFB1, TP53, TP63, TP73, TRIM24, TRIM25, TRIM28, USF1, USF2, WDR5, WIZ, YY1, ZBTB7A, ZEB1, ZFP42, ZIC2, ZMYND8, ZNF143, ZNF263, ZNF644

Column: Table_5.docx-0-ID
Caption: of reads collected from each sample is indicated in the Figure 2B. Supplementary Tables S3–**S5**  Click here for additional data file
Genes (116): ABCG1, ADGRE1, ALPL, ARG1, BPI, BSG, CAMKK2, CAMP, CCL23, CCL3L1, CCL3L3, CCL4L1, CD24, CD69, CEACAM6, CEACAM8, CEBPE, CEP85L, CLASRP, CLEC12A, CSRNP1, CTSD, CTSG, CTSZ, CXCL1, CXCL8, CYP4B1, DACH1, DEFA1, DEFA1B, DEFA3, DEFA4, DSC2, DUSP2, ELANE, EPC1, EPSTI1, EYA3, FAM43A, FFAR2, FHL3, FOSB, G0S2, GAPT, GBP1, HBG1, HBG2, HERC5, HES4, HLA-C, HLA-DRB1, HOXB2, HP, HRK, HSPA1B, IFI44, IFI44L, IFI6, IFIT1, IFIT2, IFIT3, IFIT5, IFITM3, IRX3, ISG15, JCHAIN, KCNJ2, KLHDC8B, LGALS9, LRRN3, LSP1, LY6E, MAL, MCEMP1, MGRN1, MMP9, MPO, MS4A3, MT2A, MYB, MYOM2, NELL2, NR4A2, OAS1, OAS3, OLIG2, OSM, PBX2, PGLYRP1, PGM5, PI3, PLSCR1, PMP22, PPDPF, PTGDR2, PTGS2, RNASE2, RNASE3, RNF19B, RSAD2, SAMD9L, SERPING1, SIGLEC14, SIRAL2, SLC25A24, SLPI, TAF15, TCN1, TFF3, TMEM121B, TMEM140, TMEM176A, TNFRSF17, TYMP, ZBP1, ZDHHC12
